Paper: PMC12422824 (part 4 of 6)
Source: Rummagene, which extracts columns of genes from supplementary tables. Genes are given as human symbols even where the study used another organism, and not in the table's order.

Column: aging-17-8-206292-s004.xls-Table_S3i-Supplementary_Table_3I_List_of_common_and_unique_proteins_in_IR_exosome_and_soluble_SASP
Genes (709): AARS1 ABCA1 ABCB6 ABCC4 ABCE1 ABI1 ACADVL ACAN ACE ACLY ACOT7 ACTA1 ACTC1 ACTG1 ACTR1A ACTR1B ACTR2 ACTR3 ADAM10 ADAMTS12 ADAMTS13 ADK AFP AHCY AIMP2 AK1 AKAP12 AKR1C2 AKR7A2 ALDH16A1 ALDH1L1 ALDH3A1 ALDOB AMPD3 AMY1B ANGPTL2 ANKFY1 ANPEP ANTXR1 ANXA3 ANXA5 AOC1 AP1B1 AP2A1 AP2A2 AP2B1 AP2M1 AP2S1 AP3B1 AP3D1 APEH APMAP APOB APOE APOM APRT ARCN1 ARF4 ARHGAP1 ARL6IP5 ARMC8 ARPC1B ARPC3 ASAH1 ASNS ASPH ASS1 ATG7 ATIC ATL3 ATP2B1 ATP5F1B ATP6V1G1 ATP6V1H B4GAT1 BAG6 BCAP31 BCAT1 BDKRB2 BLVRA BLVRB BMP2 BSG BUB3 BZW1 C1R C1S C4A C5 CAD CAMK2D CAPN1 CAPN2 CAPNS1 CARM1 CAT CAV2 CAVIN3 CBR1 CCAR2 CCDC22 CCT2 CCT4 CCT5 CCT6A CCT7 CCT8 CD109 CD248 CD81 CD82 CD9 CDC37 CDCP1 CDH13 CDH6 CFB CHP1 CKM CLCN7 CLDN1 CLIC4 CLIP1 CLSTN1 CLTC CLU CNTN1 COL14A1 COL15A1 COL16A1 COL5A1 COL7A1 COMMD3 COMP COMT COPB1 COPB2 COPG1 COPS2 COPS3 COPS5 COPZ1 CORO1A CORO2B CRTAP CS CSF1 CSPG4 CTPS1 CTSF CYB5B CYB5R3 CYFIP1 DARS1 DCTN1 DCTN2 DCTN3 DCTN4 DDB1 DDX1 DDX17 DDX3X DDX5 DDX6 DECR1 DERA DHX15 DIAPH1 DKK3 DLST DNAJC13 DNASE1L1 DNM1L DNM2 DNPEP DOCK7 DPP9 DSC3 DYNC1I2 DYNC1LI1 DYNC1LI2 DYNLL1 ECPAS EDIL3 EDNRB EEA1 EEF1E1 EEF1G EFEMP1 EFNB1 EFTUD2 EGFR EHD1 EHD3 EHD4 EIF2AK2 EIF2B1 EIF2B3 EIF2S1 EIF2S3 EIF3CL EIF3D EIF3E EIF3F EIF3I EIF3L EIF3M EIF4A3 ELOB ELP3 ENG EPB41L3 EPHA2 EPHB2 EPRS1 ERGIC1 ESD ETF1 EVA1B EXOC4 EXOC7 EXT1 EXT2 EXTL2 F2 F2R F3 F5 FAM114A1 FAM120A FARSA FARSB FAS FASN FAT1 FAT4 FBN2 FERMT3 FGB FHL2 FLII FLOT1 FLT1 FMOD FN3K FST FSTL1 GALC GALK1 GALNT5 GARS1 GAS6 GBA1 GBF1 GCN1 GET3 GFPT1 GIPC1 GJA1 GLB1 GLIPR2 GLRX3 GMPPA GOLGA7 GPC6 GPNMB GPS1 GPX3 GREM1 GSPT1 GSR GSTM2 GSTM3 GYS1 H1-2 H1-5 H2AC21 H2AZ1 HADHA HADHB HAL HAPLN3 HBE1 HDAC1 HEBP1 HEG1 HERC4 HGF HM13 HMCN1 HMGA2 HNRNPA3 HNRNPC HNRNPH1 HNRNPH3 HNRNPL HNRNPUL2 HPCAL1 HPD HSD17B12 HSPA2 HSPA4 HSPH1 HTRA1 HYOU1 IARS1 ICAM1 IDH2 IGF2BP1 IGF2BP2 IGF2R IGSF8 IL1RAP ILF2 ILK IMPDH2 IPO4 IPO5 IPO7 IST1 ITCH ITGA1 ITGA2 ITGA4 ITGA6 ITGB1 ITIH3 ITIH4 ITM2C KARS1 KCTD12 KDELR1 KIF5B KRT16 KRT31 KTN1 LAMA1 LAMA2 LAMA4 LAMB1 LAMB2 LAMC1 LAPTM4A LARS1 LIMS1 LOC102724594 LOX LPAR1 LRP10 LRRC17 LRRC47 LRRC59 M6PR MACROH2A1 MAMDC2 MAN2A1 MAN2B1 MAN2B2 MAP1A MAP1B MAPK1 MAPK3 MARCKS MARCKSL1 MARS1 MAT1A MEAK7 MGAT1 MGAT2 MGAT5 MGLL MICAL1 MME MMS19 MON2 MPST MTHFD1 MUC1 MVP MXRA5 MXRA8 MYLK MYO1E NAGK NANS NAP1L1 NAP1L4 NCAM1 NCCRP1 NCKAP1 NDFIP1 NECTIN2 NEK7 NES NIBAN2 NID1 NMT1 NOTCH2 NPTX1 NRP1 NSF NT5E NUMA1 OGN OLA1 OXSR1 P3H1 P3H4 P4HA2 PA2G4 PABPC1 PABPC4 PAFAH1B1 PAICS PAPSS2 PARP4 PARVB PBXIP1 PCBP2 PCDHGC3 PCK2 PCOLCE PDCD6 PDCD6IP PDE5A PDGFRA PDXK PFKL PFKM PFKP PFN2 PGM1 PGM3 PGRMC1 PICALM PKP1 PLAT PLD3 PLEKHO2 PLG PLIN3 PLPP1 PLPP3 PLSCR1 PLTP POFUT2 PPP1R7 PPP2CA PPP2R1A PPP2R2A PRAF2 PRDX3 PRG4 PRKAA1 PRKACB PRKAG1 PRKAR2A PRKDC PRMT5 PROS1 PRPF19 PRPS1 PRPSAP1 PRSS23 PSG4 PSMB8 PSMC1 PSMC2 PSMC3 PSMC4 PSMC5 PSMC6 PSMD1 PSMD11 PSMD12 PSMD13 PSMD14 PSMD2 PSMD3 PSMD4 PSMD5 PSMD6 PSMD7 PSME2 PTGS1 PYGB PYGL QARS1 RAB32 RAB3B RAC2 RACK1 RALB RAN RAP1GDS1 RARS1 RASA1 RDX RECQL REEP5 RELN RNPEP ROCK2 RPL10 RPL10A RPL11 RPL12 RPL13 RPL13A RPL14 RPL15 RPL17 RPL18 RPL18A RPL19 RPL22 RPL24 RPL26 RPL27 RPL27A RPL28 RPL3 RPL30 RPL32 RPL34 RPL35A RPL36 RPL38 RPL4 RPL5 RPL6 RPL7 RPL7A RPL8 RPL9 RPLP0 RPLP1 RPLP2 RPS10 RPS11 RPS12 RPS13 RPS14 RPS15A RPS16 RPS17 RPS18 RPS2 RPS20 RPS23 RPS24 RPS26 RPS27L RPS28 RPS3 RPS3A RPS4X RPS5 RPS6 RPS6KA3 RPS7 RPS8 RPS9 RPSA RRAS RRAS2 RRBP1 RRM1 RSU1 RTCB RTN4 RTRAF RUVBL2 S100A11 S100A16 SARS1 SCRIB SCRN1 SDC4 SEC13 SEC23A SEC23IP SEC31A SEMA3A SEMA5A SEPTIN11 SEPTIN2 SEPTIN7 SEPTIN9 SERBP1 SERPINA7 SERPINB1 SERPINB5 SERPINB6 SERPINC1 SERPIND1 SERPINE2 SERPING1 SFPQ SFRP1 SH3BGRL SHMT2 SKIC3 SKIC8 SLC12A9 SLC16A2 SLC1A4 SLC1A5 SLC39A10 SLC39A14 SLC44A1 SLC44A2 SLC4A4 SLC7A1 SMURF1 SMURF2 SND1 SNRPB SNX17 SNX18 SNX6 SPON2 SPTAN1 SRM SRP68 SRPX SRSF3 SSC5D STAT1 STEAP3 STK24 STRAP SURF4 SVEP1 SYNCRIP TARS1 TBCD TCP1 TGFB1I1 TGFBR2 TGM2 THBS3 THBS4 TIMP3 TM7SF3 TM9SF2 TMBIM1 TMED2 TMED7 TMEM106B TMEM59 TNFRSF10B TNFSF4 TNPO1 TOLLIP TOM1 TPBG TPP2 TPR TRHDE TRIM28 TRIO TRPA1 TSPAN14 TSPAN4 TUBA1C TUBA4A TUBB TUBB1 TUBB3 TUBB6 TXNIP UAP1 UBE3C UFL1 UGDH UGGT1 UNC45A UPF1 USO1 USP14 USP15 USP5 USP9X UXS1 VAC14 VAMP3 VARS1 VDAC1 VDAC2 VDAC3 VPS16 VPS18 VPS35 VPS37B VPS41 VTN VWA5A WASHC4 WASHC5 WDR77 WNT5A WNT5B XPO7 XPOT YARS1 YBX1 YWHAH ZDHHC5

Column: aging-17-8-206292-s004.xls-Table_S3i-Unnamed_1
Genes (428): A1BG A2M AAMDC AARS1 ABCC1 ABCF1 ACAP1 ACAP2 ACBD3 ACOT9 ACSL4 ACTA2 ACTB ACTBL2 ACTN1 ACTN4 ADSL AGAP3 AHNAK AHSG AIMP1 AK2 AKR1A1 AKR1C4 ALB ALCAM ALDH1B1 ALDH1L2 ALDOA ALDOC ALYREF AOC3 API5 ARHGDIA ARHGEF12 ASCC3 ATF7IP ATOX1 ATP5PB ATP6V1C2 AUH AURKAIP1 BAG3 BASP1 BCL2L13 BLZF1 BMS1 BTD BTK C9orf152 CAB39 CALD1 CALR CALU CAMK2B CAND2 CANX CAP1 CASP12 CC2D1B CCN2 CDA CDC34 CDK16 CDS2 CFH CFHR2 CFL1 CHD4 CHMP4A CLASP1 CLASP2 CLIC1 CLPX CLUH CMTM6 COG1 COL4A1 COL4A2 COL6A1 COL6A2 COQ6 CORO1B CORO1C COTL1 CPOX CPQ CPSF1 CPTP CSNK1A1 CSRP2 CST3 CSTB CSTF2T CTSB CTSD CTSZ CTTNBP2NL CXCL1 CXCL8 DARS1 DARS2 DBI DDAH1 DENND4A DHFR DIDO1 DMGDH DNASE2 DOCK11 DOCK8 DPP4 DPYS DPYSL2 DST ECD EGF EHBP1 EHHADH EIF4EBP1 ELAVL1 ELOC ENO3 EPM2AIP1 ERCC6L ESYT2 ETFA FAH FBL FBP1 FBXL18 FHOD1 FKBP10 FKBP1A FLNA FTCD FTSJ3 GAA GDI1 GDI2 GFM1 GLO1 GLRX GLYR1 GNL2 GOLGA1 GOLGB1 GP5 GPLD1 GRIP1 GSTP1 GSTT1 GTF2F2 GTF3C5 H2AC4 H2BC12 HEXA HK1 HK2 HMGA1 HMGB1 HMGN2 HNRNPA1 HNRNPA2B1 HNRNPR HP HSD17B4 HSP90B1 HSPA1A HSPA4L HSPA5 HSPA8 HSPD1 HSPE1 HSPG2 IARS2 IDH3B IFI35 IGF2 IGFBP2 IGFBP4 IGFBP5 IL18 IMMT IMPA1 IPO9 IQGAP1 IRF5 IRS2 ITGAV ITGAX ITPR1 JPT1 KIAA0930 KIAA1671 KIF1B KLF4 KPNA1 KPNB1 KRT1 KRT10 KRT14 KRT2 KRT6A KRT73 KRT77 KRT9 LACTB LAD1 LAMA5 LAMP1 LAMP2 LARP7 LASP1 LCK LDHA LDHB LGALS1 LGALS3 LMNA LNPEP LOXL2 LRBA LRP8 LRPPRC LTF LUM MAPK14 MATR3 MFAP4 MIF MLLT1 MMP2 MOB1B MORC3 MOS MRC2 MRPL53 MRPS5 MRTO4 MSH2 MSN MT2A MTHFD2 MTMR12 MTMR3 MTREX MUC13 MYO1B NAA25 NACA NAMPT NCF2 NCOA5 NEDD1 NEK1 NELFCD NME2 NOMO3 NOP14 NR3C1 NRDC NUFIP2 NUMB NUP85 NUP93 NUTF2 OPTN P4HB PAFAH2 PAIP1 PANK2 PARVA PC PCCA PCDH1 PDIA3 PDIA4 PDLIM1 PEBP1 PEPD PFDN6 PFN1 PGAM1 PGGT1B PGK1 PGLS PHC2 PIGK PLEKHA7 PLOD2 PLOD3 PLS3 POTEF PPAT PPIA PPIB PPID PPIH PPIP5K2 PRDX1 PRDX2 PRDX6 PRKAG3 PRKCSH PROCR PRODH2 PRPF38A PRPF8 PRPS2 PRSS2 PSAP PSMA3 PSMA6 PSMB1 PSMB6 PSME1 PTGES3 PTK7 PTPN13 PUM2 QPRT RAB2A RAB38 RAB7A RABEP2 RACK1 RALBP1 RASA3 RB1 RBBP4 RBM3 RBM7 RBMS2 RCN1 RIC8B RICTOR RNH1 RNPS1 RPEL1 RPS21 RPS4Y1 RRM2B RSF1 RTRAF S100A7 SAMD4A SART1 SCAMP3 SDAD1 SEC22B SERPINA1 SETD3 SH3BGRL3 SLC33A1 SLK SMARCA4 SOD1 SOD3 SORBS3 SPECC1L SPIN1 SRI STC1 STIM2 STIP1 STMN1 SUCLA2 SULT1B1 SUMO1 SURF2 SYNPO TAGLN2 TALDO1 TANC1 TBC1D4 TBC1D7 TBCA TCAF1 TGFB1 THOC5 THUMPD1 TKT TMEM259 TNC TOR1AIP1 TPM2 TPM3 TPM4 TPP1 TRAPPC6B TRRAP TSN TSPAN9 TWF1 TWSG1 TXLNA TXLNG TXNDC17 TXNL1 TXNRD1 TYMS UBA6 UBE2V1 UCHL1 UFD1 UPF2 UQCRB URB1 USF2 UTRN VARS1 VCAN VCL VILL VPS33B VPS39 VWA8 WDR37 XPNPEP3 YEATS4 YWHAB YWHAE YWHAQ YWHAZ ZCCHC3 ZNF750 ZNG1F

Column: aging-17-8-206292-s004.xls-Table_S3i-Unnamed_2
Genes (152): ACO1 ACO2 AGRN AKR1B1 APP BGN C3 C7 CALM1 CCT3 CD44 CD59 CLEC11A COL12A1 COL18A1 COL1A1 COL1A2 COL3A1 COL5A2 COPA CSE1L CTHRC1 DBN1 DCN DDX19A DDX39A DYNC1H1 ECM1 EEF1A1 EEF1B2 EEF1D EEF2 EFEMP2 EIF3A EIF3B EIF4A1 EIF4A2 EIF4G2 EIF5A EMILIN1 ENO1 EZR FLNB FLNC FN1 GALNS GALNT2 GANAB GAPDH GC GDF15 GMPPB GNS GOT1 GPX1 GRN GSN GSTO1 HBA1 HBD HEXB HNRNPK HNRNPU HSP90AA1 HSP90AB1 HSPB1 HUWE1 IGFBP3 IGFBP7 ITGA3 ITIH2 KLC1 KRT86 LGALS3BP LMAN1 LTBP1 MACF1 MAP4 MAP4K4 MDH1 MDH2 MMP1 MMP14 MYDGF MYH9 MYL12B MYL6 NID2 NONO NPC2 NPM1 NUCB1 NUCLEOLIN OTUB1 PARK7 PFDN2 PKM PLAU PLEC PLOD1 PLSCR3 POSTN PPP1CC PRCP PRKAR1A PRMT1 PSMA1 PSMD8 PTX3 PXDN QSOX1 RAB10 RAD23B RAD50 RBP4 RPL21 RPL23 RPS25 RUVBL1 SERPINE1 SERPINF2 SERPINH1 SF3B1 SH3BP4 SNRNP200 SNRPD3 SNX9 SOD2 SPARC SPTBN1 SRP72 STC2 TGFBI THBS1 TIMP1 TIMP2 TLN1 TOP1 TPD52L2 TPI1 TPM1 TUBA1A TUBB2A TUBB4B TUFM TXNDC5 UBA1 UBR4 VASN VIM WDR1 XPO1

Column: aging-17-8-206292-s004.xls-Table3j-Supplementary_Table_3J_List_of_common_and_unique_significantly_altered_exosome_surface_proteins_in_IR_Doxo_and_MiDAS_in_fibroblasts_cells
Genes (62): ADAM10 ADAMTS13 ANTXR1 APMAP APP ATP5F1B BGN BMP2 CD109 CD44 CD59 CLIC4 CLSTN1 CLU CSPG4 EGFR EPHA2 F2R F3 FAS FGB GREM1 HM13 HNRNPU HSP90AB1 ICAM1 IGF2R INSR ITGA1 ITGA2 ITGA3 ITGA4 ITGA6 ITGB1 LPAR1 MXRA8 NCAM1 NECTIN2 NOTCH2 NRP1 NT5E PLAT PLAU PLG SDC4 SERPINF2 SFRP1 SLC1A4 SPARC SRPX THBS1 TIMP2 TLN1 TNFRSF10B TNFSF4 TPBG TSPAN14 USP14 VAMP3 VASN WNT5A WNT5B

Column: aging-17-8-206292-s004.xls-Table3j-Unnamed_1
Genes (62): ADAM9 ADAMTS13 ANTXR1 ANXA1 ANXA2 ANXA4 APP ATP5F1B BGN CD109 CD55 CD59 CLSTN1 CLU CSPG4 DPP4 EPHA2 ERP44 F2R F3 FAP FAS FGA FGB FGG GREM1 HM13 HSPA5 HSPD1 ICAM1 ITGA1 ITGA3 ITGA4 ITGA6 ITGAV ITGB3 ITGB5 LGALS1 LMAN2 LPAR1 NCAM1 NPTN PDGFRB PDIA3 PDIA4 PLAU PLG PLXNB2 SDC4 SERPINF2 SFRP1 SLC1A4 SPARC SRPX TF TFRC THBS1 TNFSF4 TSPAN14 VAMP7 VASN WNT5B

Column: aging-17-8-206292-s004.xls-Table3j-Unnamed_2
Genes (79): ADAM10 ADAM9 ADAMTS13 ANTXR1 ANXA1 ANXA2 ANXA4 APP ATP5F1B BGN CALR CD109 CD44 CD55 CD59 CD63 CLIC4 CLSTN1 CLU CSPG4 DPP4 EGFR ERP44 F2R FAP FAS FERMT2 FGA FGB GPRC5B GREM1 HM13 HNRNPU HSP90AB1 HSPA5 HSPD1 ICAM1 ITGA1 ITGA4 ITGA5 ITGAV ITGB1 ITGB3 ITGB5 LGALS1 LMAN2 LPAR1 LTF MPZL1 MXRA8 NCAM1 NPTN NT5E PDGFRB PDIA3 PDIA4 PLAT PLG PLXNB2 PSEN1 SDC4 SFRP1 SLC1A4 SLC3A2 SPARC SRPX STX4 TF TFRC TGFB1 THBS1 TLN1 TNFSF4 USP14 VAMP3 VAMP7 VASN WNT5A WNT5B

Column: aging-17-8-206292-s004.xls-Table3j-Unnamed_3
Genes (30): ADAMTS13 ANTXR1 APP ATP5F1B BGN CD109 CD59 CLSTN1 CLU CSPG4 F2R FAS FGB GREM1 HM13 ICAM1 ITGA1 ITGA4 LPAR1 NCAM1 PLG SDC4 SFRP1 SLC1A4 SPARC SRPX THBS1 TNFSF4 VASN WNT5B

Column: aging-17-8-206292-s005.xls-Table_S4a-Unnamed_1
Genes (1266): A1BG A2M ABCB4 ABCB6 ABCC4 ABHD14B ABI1 ABI3BP ABRACL ACAN ACAT2 ACHE ACLY ACO1 ACTB ACTG1 ACTN1 ACTN4 ACTR1A ACTR2 ACTR3 ADAM10 ADAMDEC1 ADAMTS13 ADAMTSL4 ADD1 ADD2 ADGRF5 ADGRG6 ADGRL4 ADH4 ADH5 ADIPOQ ADSL AFM AGR3 AGRN AGT AHCY AHSG AK1 AKAP12 AKR7A2 ALAD ALB ALDH16A1 ALDOA ALDOB ALDOC ALOX12 ALPL AMBP AMDHD2 AMOTL1 AMPD2 AMY1A AMY2B ANG ANGPT1 ANGPTL2 ANGPTL3 ANGPTL6 ANGPTL8 ANK1 ANKFY1 ANO6 ANPEP ANTXR1 ANTXR2 ANXA1 ANXA11 ANXA2 ANXA3 ANXA4 ANXA5 ANXA6 ANXA7 AOC3 AP1B1 APCS APEH APLP1 APMAP APOA1 APOA2 APOA4 APOA5 APOB APOBR APOC1 APOC3 APOC4 APOD APOE APOF APOH APOL1 APOL2 APOM APP APPL2 APRT AQR ARCN1 ARF6 ARHGAP1 ARHGAP18 ARHGAP45 ARHGDIA ARHGDIB ARL8B ARPC1B ARPC2 ARPC3 ARPC5 ARRB1 ARRDC1 ARSG ASAP1 ASAP2 ASPN ASS1 ATIC ATL3 ATP1A1 ATP2A2 ATP2A3 ATP2B4 ATP2C1 ATP5F1A ATP5F1B ATP6AP1 ATP6AP2 ATP6V0A1 ATP6V0D1 ATP6V1A ATRN AZGP1 AZU1 B2M B3GNT2 B3GNT5 BANF1 BASP1 BCAM BCHE BGN BHMT BID BIN2 BLTP2 BLVRB BMP1 BPIFB1 BRK1 BROX BSG BST2 BTD BTK C16orf54 C1QA C1QB C1QC C1QTNF3 C1QTNF5 C1R C1RL C1S C1orf56 C2 C3 C4A C4B C4BPA C4BPB C5 C6 C7 C8A C8B C8G C9 CA1 CA2 CA4 CAB39 CAD CALCOCO1 CALHM5 CALML5 CALR CAMK2G CAMP CAND1 CANX CAP1 CAPN1 CAPNS1 CAPZA1 CAPZA2 CAPZB CARM1 CASP14 CASP3 CASS4 CAT CAVIN2 CBR1 CCT2 CCT3 CCT4 CCT5 CCT6A CCT7 CCT8 CD109 CD14 CD151 CD2 CD226 CD248 CD2AP CD34 CD36 CD37 CD38 CD44 CD46 CD47 CD48 CD53 CD55 CD58 CD59 CD5L CD6 CD63 CD69 CD81 CD82 CD9 CD99 CDC42 CDC42BPB CDH1 CDH13 CDH23 CDH5 CDHR2 CDSN CEACAM1 CELSR2 CEMIP CES1 CES2 CETP CFD CFH CFHR1 CFHR2 CFHR3 CFHR4 CFHR5 CFI CFL1 CFP CHL1 CHMP2A CHMP5 CHMP6 CHST13 CILP CKAP5 CKB CKMT1A CLCN3 CLDN3 CLDN5 CLEC11A CLEC1B CLEC3B CLIC1 CLIC4 CLINT1 CLIP1 CLTA CLTB CLTC CLU CMIP CMPK1 CNDP1 CNDP2 CNN2 CNP CNPY3 CNTN1 COG4 COL12A1 COL18A1 COL1A1 COL1A2 COL28A1 COL2A1 COL3A1 COL4A1 COL4A2 COL5A2 COL6A1 COL6A2 COL6A3 COL6A5 COL6A6 COLEC10 COLEC11 COMP COPA COPB1 CORO1A CORO1B CORO1C COTL1 CP CPB2 CPN1 CPN2 CPNE1 CPQ CR1 CR2 CRIP2 CRISP3 CRKL CRP CRTAC1 CSK CSNK2A2 CSNK2B CSPG4 CSRP1 CTDSPL CTSD CTSG CTTN CTTNBP2 CXCR4 CYB5R3 CYBRD1 CYFIP1 CYFIP2 DAAM1 DAPP1 DARS1 DBH DBNL DCD DCTN1 DCTN2 DCTN3 DDAH2 DDI2 DDOST DEFA1 DERA DIAPH1 DMBT1 DMKN DMTN DNAJA2 DNAJC13 DNM1 DNM1L DNM2 DNPEP DOK2 DOK3 DPP3 DPP4 DPYSL2 DSG1 DSG2 DSP DSTN DUSP3 DYNC1H1 ECE1 ECM1 ECM2 EEA1 EEF1D EEF1G EEF2 EFEMP1 EHD1 EHD3 EIF2S1 EIF2S3 EIF3I EIF4A1 ELOC EMILIN1 EMILIN2 EMILIN3 EML2 EML3 ENDOD1 ENG ENO1 ENTPD5 EPB41 EPB41L3 EPB42 EPX ERBIN ERN1 ESAM ESD ESYT1 EXT1 EZR F10 F11 F11R F12 F13A1 F13B F2 F5 F7 F8 F9 FAH FAM120A FAM151A FAM177A1 FAM3C FASN FAT1 FAT4 FBLN1 FBLN2 FBLN7 FBN1 FCAMR FCER1G FCGBP FCGR2A FCGR3A FCMR FCN1 FCN2 FCN3 FDPS FERMT3 FETUB FGA FGB FGFBP2 FGG FGL1 FGL2 FHAD1 FHL1 FHOD1 FKBP15 FKBP1A FLG2 FLNA FLNB FLOT1 FLOT2 FN1 FN3K FSCN1 FSTL1 FTH1 FTL FYB1 FYN G6PD GABARAPL2 GALK1 GANAB GAPDH GC GCA GDI1 GDI2 GGA1 GGT1 GIT1 GLIPR2 GLO1 GLOD4 GLUL GMFG GMPPA GMPR GNA13 GNAI2 GNAI3 GNAQ GNAS GNAZ GNB1 GNB2 GNB4 GNG11 GNG12 GNG2 GNG5 GNPTG GOLM1 GP1BA GP1BB GP5 GP6 GP9 GPI GPLD1 GPRC5C GPX1 GPX3 GPX4 GRB2 GRHPR GRN GSN GSPT1 GSR GSTO1 GSTP1 GTF3C3 GZMM H4C1 HABP2 HAMP HARS1 HBA1 HBA2 HBB HBD HBG1 HBG2 HDHD2 HECTD3 HEG1 HGFAC HGS HLA-A HLA-B HLA-C HLA-DRB1 HMCN1 HMCN2 HNRNPK HP HPR HPRT1 HPX HRG HRNR HSD17B4 HSP90AA1 HSP90AB1 HSP90B1 HSPA4 HSPA5 HSPA8 HSPB1 HSPD1 HSPE1 HSPG2 HTRA1 HYOU1 ICAM1 ICAM2 ICAM3 IDH1 IFITM1 IGF2 IGF2R IGFALS IGFBP2 IGFBP3 IGFBP6 IGL IGLL1 IGLL5 IGSF8 IHH IL1R2 IL1RAP IL6ST ILK INF2 INHBC INHBE IQGAP2 IRAK1BP1 ISLR ITGA1 ITGA11 ITGA2 ITGA2B ITGA4 ITGA5 ITGA6 ITGAL ITGAM ITGAV ITGB1 ITGB2 ITGB3 ITIH1 ITIH2 ITIH3 ITIH4 ITLN1 ITM2B JAM3 JCHAIN KALRN KCTD12 KEL KIAA0513 KIAA1549 KIF2A KIF5B KLKB1 KNG1 KPNB1 KPRP KRAS KRT1 KRT10 KRT14 KRT16 KRT17 KRT2 KRT33A KRT36 KRT5 KRT6A KRT6B KRT77 KRT78 KRT82 KRT9 KRTDAP KTN1 LAMA2 LAMA4 LAMA5 LAMB1 LAMB2 LAMC1 LAMC2 LAMC3 LAMP1 LAMP2 LAMTOR1 LAMTOR3 LAMTOR4 LAMTOR5 LAP3 LASP1 LBP LCAT LCK LCP1 LCP2 LDHA LDHB LDLR LGALS1 LGALS3 LGALS3BP LGALS9 LGALSL LHFPL2 LIMS1 LIPC LIPG LMAN1 LMAN2 LMNA LMNB1 LNPEP LOC102723407 LOC102724971 LPA LPL LPP LRBA LRG1 LRP1 LRRC32 LRRC57 LTBP1 LTF LUM LY6G6F LY96 LYN LYPLA1 LYVE1 LYZ M6PR MACF1 MADCAM1 MAMDC2 MAN1A1 MAN2A1 MAPK1 MAPRE1 MAPRE2 MARCKSL1 MARCO MASP1 MASP2 MATN2 MAVS MBL2 MBLAC2 MBP MCAM MDH1 MDH2 MEGF8 MFAP4 MFAP5 MFGE8 MGLL MGP MIF MINDY1 MLEC MME MMP9 MMRN1 MMRN2 MOGS MPO MPP1 MPST MSN MST1 MTAP MTHFD1 MTPN MTTP MUC1 MUC16 MUC2 MUC5B MUC6 MVP MXRA5 MYCT1 MYH9 MYL4 MYL6 MYL9 MYLK MYO18A MYO1C MYO1G MYOC NAP1L1 NAP1L4 NAPA NBEAL2 NCAM1 NCK2 NCKAP1 NCKAP1L NECTIN2 NEDD8 NHERF1 NHERF2 NID1 NME3 NOTCH1 NOTCH2 NOTCH3 NOTCH4 NPTX2 NRAS NRBP1 NRGN NRP1 NT5E NUCB1 NUMA1 OAF OIT3 OLA1 OLFM1 OLFM4 ORM1 ORM2 OTUB1 P2RX1 P4HB PACSIN2 PAFAH1B1 PAFAH1B2 PAICS PARK7 PARP4 PARVB PCBP1 PCBP2 PCDH12 PCDH18 PCMT1 PCOLCE PCSK6 PCSK9 PCYOX1 PCYOX1L PDCD10 PDCD6 PDCD6IP PDCL PDE3A PDE5A PDIA3 PDIA5 PDIA6 PDLIM1 PDLIM5 PDLIM7 PEAR1 PEBP1 PECAM1 PEF1 PEPD PF4 PF4V1 PFKL PFKP PFN1 PGAM1 PGD PGK1 PGLS PGLYRP2 PGM1 PGRMC1 PI16 PIGR PIN1 PIP PIP4K2A PKD1 PKHD1L1 PKLR PKM PLA2G7 PLCB3 PLEC PLEK PLG PLIN4 PLOD1 PLP2 PLTP PLVAP PLXDC1 PLXDC2 PLXNA4 PLXNB1 PLXNB2 PLXNB3 PNP PODXL PON1 PON3 POSTN PPBP PPIA PPIB PPP1CA PPP1CB PPP1R12A PPP2R1A PPP6C PRDX1 PRDX2 PRDX4 PRDX5 PRDX6 PRG2 PRG4 PRKAA1 PRKACA PRKAR1A PRKAR2B PRKCB PRKCD PRKCSH PRKDC PROC PROS1 PROZ PRPS1 PRPS2 PRPSAP2 PRR16 PRSS3 PRTN3 PSAP PSMA1 PSMA2 PSMA3 PSMA4 PSMA5 PSMA6 PSMA7 PSMB1 PSMB2 PSMB3 PSMB4 PSMB5 PSMB6 PSMB7 PSMB9 PSMC2 PSMC3 PSMC5 PSMC6 PSMD1 PSMD11 PSMD14 PSMD2 PSMD3 PSMD6 PSMD7 PSMD9 PSME1 PSME2 PSTPIP2 PTGDS PTGFRN PTGS1 PTPN12 PTPN6 PTPRA PTPRB PTPRC PTPRCAP PTPRF PTPRG PTPRJ PTPRS PTPRZ1 PTTG1IP PTX3 PURA PXDN PYCR3 PYGB PYGL PYGM PZP QSOX1 RAB10 RAB11B RAB13 RAB14 RAB18 RAB1A RAB1B RAB21 RAB27B RAB2A RAB32 RAB35 RAB37 RAB5C RAB6A RAB6B RAB7A RAB8A RAB8B RABGEF1 RAC1 RAC2 RALA RALB RAN RANBP1 RANBP10 RAP1B RAP2B RARRES2 RARS1 RASA3 RASGRP2 RBP4 RDX RECK REEP5 REEP6 RELN RETN RFX7 RGS10 RHAG RHOA RHOC RHOF RHOG RIPOR3 RNASE4 RNF11 RNH1 ROCK1 ROCK2 RP2 RPIA RPL14 RPL18 RPL18A RPL4 RPL8 RPLP2 RPN1 RPS12 RPS14 RPS4X RPS8 RRAS RSU1 RTCB RTN4 RUFY1 RUNDC3A RUVBL1 RUVBL2 S100A11 S100A12 S100A4 S100A6 S100A7 S100A8 S100A9 SAA1 SAA2 SAA2-SAA4 SAR1A SBSN SCARF1 SCGB3A1 SDCBP SDF4 SDK1 SELL SELP SELPLG SEPTIN11 SEPTIN5 SEPTIN6 SEPTIN7 SEPTIN9 SERPINA1 SERPINA10 SERPINA11 SERPINA3 SERPINA4 SERPINA5 SERPINA6 SERPINA7 SERPINB1 SERPINB6 SERPINB9 SERPINC1 SERPIND1 SERPINF1 SERPINF2 SERPING1 SFTPD SH3BGRL SH3BGRL2 SH3BGRL3 SHBG SKAP2 SLC1A5 SLC2A1 SLC2A3 SLC2A4 SLC3A2 SLC44A1 SLC45A1 SLC4A1 SLC7A1 SLFN14 SMIM1 SNAP23 SNAP29 SNCA SND1 SNED1 SNTB1 SNX12 SNX3 SOD1 SOD2 SORD SORT1 SPARC SPARCL1 SPECC1 SPN SPP2 SPTA1 SPTAN1 SPTB SPTBN1 SRC SRGN SRI SSC5D ST13 ST3GAL6 ST6GALNAC1 ST8SIA4 STAB1 STEAP3 STIP1 STK10 STK24 STK4 STOM STRAP STX11 STX4 STX7 STX8 STXBP2 STXBP3 SUSD1 SUSD3 SVEP1 SYK SYTL4 TAGLN2 TALDO1 TAOK1 TAOK3 TBCA TBXAS1 TCP1 TDRP TF TFPI TFRC TGFB1 TGFB1I1 TGFBI TGM2 TGM3 THBS1 THBS2 THBS3 THBS4 TJP2 TKT TLN1 TMC8 TMED10 TMEM109 TMOD1 TMOD3 TMSB10 TMSB4X TNC TNIK TNN TNXB TPI1 TPM1 TPM3 TPM4 TPP2 TPT1 TRIM58 TSG101 TSKU TSPAN14 TSPAN18 TSPAN2 TSPAN32 TSPAN9 TTN TTR TTYH3 TUBA1A TUBA1B TUBA1C TUBA4A TUBA8 TUBB TUBB1 TUBB4B TWF2 TXN TXNDC5 TXNL1 TYMP UACA UBA1 UBA7 UBASH3B UBE2L3 UBE2N UBE2O UBE2V1 UBE2V2 UBR4 UGGT1 UGP2 UNC13D UNC45A USP14 USP9X VAMP7 VAMP8 VASP VAT1 VAV1 VCAM1 VCAN VCL VCP VIM VNN1 VPS18 VPS29 VPS35 VSIR VTI1B VTN VWF WARS1 WAS WASF2 WDR1 WDR37 WDR44 WDR91 YARS1 YES1 YWHAB YWHAE YWHAG YWHAH YWHAQ YWHAZ ZFHX3 ZNF185 ZYX ZZEF1

Column: aging-17-8-206292-s005.xls-Table_S4b-Unnamed_1
Genes (1161): A1BG A2M ABCB4 ABCB6 ABHD14B ABI1 ABI3BP ABRACL ACAN ACAT2 ACHE ACLY ACO1 ACTB ACTN1 ACTN4 ACTR1A ACTR2 ACTR3 ADAM10 ADAMDEC1 ADAMTS13 ADAMTSL4 ADD1 ADD2 ADGRF5 ADGRG6 ADGRL4 ADH4 ADH5 ADIPOQ ADSL AFM AGR3 AGRN AGT AHCY AHSG AK1 AKAP12 AKR7A2 ALAD ALB ALDH16A1 ALDOA ALDOB ALDOC ALOX12 ALPL AMBP AMDHD2 AMOTL1 AMPD2 AMY1A ANG ANGPT1 ANGPTL2 ANGPTL3 ANGPTL6 ANGPTL8 ANK1 ANKFY1 ANO6 ANPEP ANTXR1 ANTXR2 ANXA1 ANXA11 ANXA2 ANXA3 ANXA4 ANXA5 ANXA6 ANXA7 AP1B1 APCS APEH APLP1 APMAP APOA1 APOA2 APOA4 APOA5 APOB APOBR APOC1 APOC3 APOC4 APOD APOE APOF APOH APOL1 APOM APP APPL2 APRT ARF6 ARHGAP1 ARHGAP18 ARHGAP45 ARHGDIA ARHGDIB ARL8B ARPC1B ARPC2 ARPC3 ARPC5 ARRB1 ARRDC1 ARSG ASAP1 ASAP2 ASPN ASS1 ATIC ATL3 ATP1A1 ATP2A2 ATP2A3 ATP2B4 ATP5F1A ATP5F1B ATP6V0A1 ATP6V0D1 ATP6V1A ATRN AZGP1 AZU1 B2M B3GNT2 B3GNT5 BANF1 BASP1 BCAM BCHE BHMT BID BIN2 BLVRB BMP1 BPIFB1 BRK1 BROX BSG BST2 BTD BTK C16orf54 C1QA C1QB C1QC C1QTNF3 C1QTNF5 C1R C1RL C1S C1orf56 C2 C3 C4A C4B C4BPA C4BPB C5 C6 C7 C8A C8B C8G C9 CA1 CA2 CA4 CAB39 CAD CALCOCO1 CALML5 CALR CAMK2G CAMP CANX CAP1 CAPN1 CAPNS1 CAPZA1 CAPZA2 CAPZB CARM1 CASP14 CASP3 CASS4 CAT CAVIN2 CBR1 CCT2 CCT3 CCT4 CCT5 CCT6A CCT7 CCT8 CD109 CD14 CD151 CD2 CD226 CD248 CD2AP CD34 CD36 CD37 CD38 CD44 CD46 CD47 CD48 CD53 CD55 CD58 CD59 CD5L CD6 CD69 CD81 CD9 CD99 CDC42 CDC42BPB CDH1 CDH23 CDH5 CDHR2 CEACAM1 CEMIP CES1 CES2 CETP CFD CFH CFHR1 CFHR2 CFHR3 CFHR4 CFHR5 CFI CFL1 CFP CHL1 CHMP2A CHMP6 CHST13 CILP CKAP5 CKB CKMT1A CLCN3 CLEC11A CLEC1B CLEC3B CLIC1 CLIC4 CLINT1 CLIP1 CLTA CLTB CLTC CLU CMIP CMPK1 CNDP1 CNDP2 CNN2 CNP CNPY3 COL12A1 COL18A1 COL1A1 COL1A2 COL28A1 COL2A1 COL3A1 COL4A1 COL4A2 COL5A2 COL6A1 COL6A2 COL6A3 COL6A5 COL6A6 COLEC10 COLEC11 COMP COPA COPB1 CORO1A CORO1B CORO1C COTL1 CP CPB2 CPN1 CPN2 CPQ CR1 CR2 CRISP3 CRKL CRP CRTAC1 CSK CSNK2B CSPG4 CSRP1 CTDSPL CTSD CTSG CTTN CYB5R3 CYFIP1 DAAM1 DAPP1 DARS1 DBH DBNL DCD DCTN1 DCTN2 DCTN3 DDAH2 DDI2 DDOST DEFA1 DERA DIAPH1 DMBT1 DMKN DMTN DNAJA2 DNAJC13 DNM1 DNM1L DNM2 DNPEP DOK2 DOK3 DPP4 DPYSL2 DSG1 DSG2 DSP DSTN DUSP3 DYNC1H1 ECE1 ECM1 ECM2 EEA1 EEF1D EEF1G EEF2 EFEMP1 EHD1 EHD3 EIF2S1 EIF2S3 EIF3I EIF4A1 EMILIN1 EMILIN2 EMILIN3 EML2 ENDOD1 ENG ENO1 ENTPD5 EPB41 EPB42 EPX ERBIN ESAM ESD ESYT1 EZR F10 F11 F11R F12 F13A1 F13B F2 F5 F7 F8 F9 FAH FAM120A FAM151A FAM177A1 FASN FAT1 FAT4 FBLN1 FBLN2 FBLN7 FBN1 FCAMR FCER1G FCGBP FCGR2A FCGR3A FCN1 FCN2 FCN3 FERMT3 FETUB FGA FGB FGFBP2 FGG FGL1 FGL2 FHL1 FHOD1 FKBP15 FKBP1A FLG2 FLNA FLNB FLOT1 FLOT2 FN1 FN3K FSCN1 FSTL1 FTH1 FTL FYB1 FYN G6PD GABARAPL2 GALK1 GANAB GAPDH GC GCA GDI1 GDI2 GGT1 GIT1 GLIPR2 GLO1 GLUL GMFG GMPPA GMPR GNA13 GNAI2 GNAI3 GNAQ GNAS GNAZ GNB1 GNB2 GNB4 GNG11 GNG12 GNG2 GNG5 GOLM1 GP1BA GP1BB GP5 GP6 GP9 GPI GPLD1 GPRC5C GPX1 GPX3 GRB2 GRHPR GRN GSN GSPT1 GSR GSTO1 GSTP1 H4C1 HABP2 HARS1 HBA1 HBB HBD HBG1 HDHD2 HECTD3 HEG1 HGFAC HGS HLA-A HLA-B HLA-C HLA-DRB1 HMCN1 HMCN2 HNRNPK HP HPR HPRT1 HPX HRG HRNR HSD17B4 HSP90AA1 HSP90AB1 HSP90B1 HSPA5 HSPA8 HSPB1 HSPD1 HSPE1 HSPG2 HTRA1 HYOU1 ICAM1 ICAM2 ICAM3 IDH1 IGF2 IGF2R IGFALS IGFBP2 IGFBP3 IGFBP6 IGL IGLL1 IGLL5 IGSF8 IHH IL1RAP IL6ST ILK INF2 INHBC INHBE IQGAP2 ISLR ITGA1 ITGA11 ITGA2 ITGA2B ITGA4 ITGA5 ITGA6 ITGAL ITGAM ITGAV ITGB1 ITGB2 ITGB3 ITIH1 ITIH2 ITIH3 ITIH4 ITLN1 JAM3 JCHAIN KALRN KCTD12 KEL KIAA0513 KIAA1549 KIF2A KIF5B KLKB1 KNG1 KPNB1 KPRP KRAS KRT1 KRT10 KRT14 KRT16 KRT17 KRT2 KRT33A KRT36 KRT5 KRT6A KRT6B KRT77 KRT78 KRT82 KRT9 KRTDAP KTN1 LAMA2 LAMA4 LAMA5 LAMB1 LAMB2 LAMC1 LAMC2 LAMC3 LAMP1 LAMP2 LAMTOR1 LAMTOR3 LAMTOR5 LAP3 LASP1 LBP LCAT LCP1 LCP2 LDHA LDHB LDLR LGALS1 LGALS3 LGALS3BP LGALS9 LGALSL LHFPL2 LIMS1 LIPC LIPG LMAN1 LMAN2 LMNA LMNB1 LNPEP LOC102723407 LOC102724971 LPA LPL LPP LRBA LRG1 LRP1 LRRC32 LTBP1 LTF LUM LY6G6F LY96 LYN LYVE1 LYZ M6PR MACF1 MADCAM1 MAMDC2 MAN1A1 MAN2A1 MAPK1 MAPRE1 MAPRE2 MARCKSL1 MARCO MASP1 MASP2 MATN2 MAVS MBL2 MBLAC2 MCAM MDH1 MEGF8 MFAP4 MFAP5 MFGE8 MGLL MIF MINDY1 MME MMP9 MMRN1 MMRN2 MOGS MPO MPP1 MPST MSN MST1 MTAP MTHFD1 MTPN MTTP MUC1 MUC2 MUC5B MUC6 MVP MXRA5 MYCT1 MYH9 MYL4 MYL6 MYL9 MYLK MYO18A MYO1C MYO1G NAP1L1 NAP1L4 NAPA NBEAL2 NCAM1 NCK2 NCKAP1 NCKAP1L NECTIN2 NEDD8 NHERF1 NHERF2 NID1 NME3 NOTCH1 NOTCH2 NOTCH3 NOTCH4 NPTX2 NRAS NRBP1 NRGN NT5E NUCB1 NUMA1 OAF OIT3 OLFM1 OLFM4 ORM1 ORM2 OTUB1 P2RX1 P4HB PACSIN2 PAFAH1B2 PAICS PARK7 PARVB PCBP1 PCBP2 PCDH12 PCDH18 PCMT1 PCOLCE PCSK6 PCSK9 PCYOX1 PCYOX1L PDCD10 PDCD6 PDCD6IP PDE3A PDE5A PDIA3 PDIA5 PDIA6 PDLIM1 PDLIM5 PDLIM7 PEAR1 PEBP1 PECAM1 PEF1 PEPD PF4 PF4V1 PFKL PFKP PFN1 PGAM1 PGD PGK1 PGLS PGLYRP2 PGM1 PGRMC1 PI16 PIGR PIN1 PIP PIP4K2A PKD1 PKHD1L1 PKLR PKM PLA2G7 PLCB3 PLEC PLEK PLG PLIN4 PLOD1 PLTP PLVAP PLXDC1 PLXDC2 PLXNA4 PLXNB1 PLXNB2 PLXNB3 PNP PODXL PON1 PON3 POSTN PPBP PPIA PPIB PPP1CA PPP1R12A PPP2R1A PPP6C PRDX1 PRDX2 PRDX4 PRDX5 PRDX6 PRG2 PRG4 PRKAA1 PRKACA PRKAR1A PRKAR2B PRKCB PRKCD PRKCSH PRKDC PROC PROS1 PROZ PRPS1 PRPS2 PRPSAP2 PRTN3 PSMA1 PSMA2 PSMA3 PSMA4 PSMA5 PSMA6 PSMA7 PSMB1 PSMB2 PSMB3 PSMB4 PSMB5 PSMB6 PSMB7 PSMB9 PSMC2 PSMC3 PSMC5 PSMC6 PSMD1 PSMD11 PSMD14 PSMD2 PSMD3 PSMD6 PSMD7 PSMD9 PSME1 PSME2 PSTPIP2 PTGDS PTGFRN PTGS1 PTPN12 PTPN6 PTPRA PTPRB PTPRC PTPRCAP PTPRF PTPRG PTPRJ PTPRS PTPRZ1 PTTG1IP PTX3 PURA PXDN PYCR3 PYGB PYGL PYGM PZP QSOX1 RAB10 RAB11B RAB13 RAB14 RAB18 RAB1A RAB1B RAB21 RAB27B RAB2A RAB32 RAB35 RAB37 RAB5C RAB6A RAB6B RAB7A RAB8A RAB8B RAC1 RAC2 RALA RALB RAN RAP1B RAP2B RARRES2 RARS1 RASA3 RASGRP2 RBP4 RDX RECK REEP5 RELN RETN RGS10 RHOA RHOC RHOF RHOG RIPOR3 RNASE4 RNF11 ROCK1 ROCK2 RP2 RPIA RPL14 RPL18 RPL4 RPLP2 RPS12 RPS4X RPS8 RRAS RSU1 RTCB RTN4 RUFY1 RUVBL1 RUVBL2 S100A11 S100A12 S100A4 S100A6 S100A7 S100A8 S100A9 SAA1 SAA2 SAA2-SAA4 SAR1A SBSN SDCBP SDF4 SDK1 SELL SELP SELPLG SEPTIN11 SEPTIN5 SEPTIN6 SEPTIN7 SERPINA1 SERPINA10 SERPINA11 SERPINA3 SERPINA4 SERPINA5 SERPINA6 SERPINA7 SERPINB1 SERPINB6 SERPINB9 SERPINC1 SERPIND1 SERPINF1 SERPINF2 SERPING1 SFTPD SH3BGRL SH3BGRL3 SHBG SKAP2 SLC1A5 SLC2A1 SLC2A3 SLC2A4 SLC3A2 SLC44A1 SLC4A1 SLC7A1 SLFN14 SNAP23 SNAP29 SNCA SND1 SNED1 SNX12 SNX3 SOD1 SOD2 SORD SORT1 SPARC SPARCL1 SPECC1 SPN SPP2 SPTA1 SPTAN1 SPTB SPTBN1 SRC SRGN SRI SSC5D ST13 ST3GAL6 ST6GALNAC1 ST8SIA4 STAB1 STEAP3 STIP1 STK10 STK24 STOM STRAP STX11 STX4 STX7 STXBP2 STXBP3 SUSD1 SUSD3 SVEP1 SYK SYTL4 TAGLN2 TALDO1 TAOK1 TAOK3 TBCA TBXAS1 TCP1 TF TFPI TFRC TGFB1 TGFB1I1 TGFBI TGM2 TGM3 THBS1 THBS2 THBS3 THBS4 TJP2 TKT TLN1 TMC8 TMED10 TMEM109 TMOD1 TMOD3 TMSB10 TMSB4X TNC TNIK TNN TNXB TPI1 TPM1 TPM3 TPM4 TPP2 TPT1 TRIM58 TSG101 TSKU TSPAN14 TSPAN18 TSPAN32 TSPAN9 TTN TTR TTYH3 TUBA1B TUBA1C TUBA4A TUBA8 TUBB TUBB1 TUBB4B TWF2 TXN TXNDC5 TYMP UACA UBA1 UBA7 UBASH3B UBE2L3 UBE2N UBE2O UBE2V1 UBR4 UGGT1 UGP2 UNC13D UNC45A USP9X VAMP7 VAMP8 VASP VAV1 VCAM1 VCAN VCL VCP VIM VNN1 VPS18 VPS35 VSIR VTI1B VTN VWF WARS1 WAS WASF2 WDR1 WDR37 WDR44 WDR91 YARS1 YES1 YWHAB YWHAE YWHAG YWHAH YWHAQ YWHAZ ZNF185 ZYX ZZEF1

Column: aging-17-8-206292-s005.xls-Table_S4c-Unnamed_1
Genes (103): A1BG ACTN1 AFM AGT AHSG ALB ALPL AMBP ANK1 ANPEP APOA1 APOA4 APOC1 APOC3 APOC4 APOE APOH APOL1 APP ATP1A1 AZGP1 C1QA C1QC C1QTNF3 C1R C1S CALML5 CD5L CETP CFHR4 CFP CP CPN2 DEFA1 DERA EPX F10 F2 F5 FCGBP FGFBP2 GGT1 GMPPA GPLD1 HBA1 HBB HBD HLA-A HP HPR HPX HRNR IGLL5 ILK ITGA2 JCHAIN KNG1 KRT1 KRT10 KRT14 KRT2 KRT5 KRT6A KRT9 LAP3 LASP1 LGALS3BP LPA LRG1 LUM MBL2 MYH9 NPTX2 NUCB1 ORM2 PCYOX1 PFKP PIGR PLG PXDN PZP RAB14 RELN RPL18 RSU1 SERPINA1 SERPINA3 SERPINA6 SERPINA7 SERPINC1 SERPINF1 SERPING1 SLC4A1 SPTA1 SPTB SSC5D SVEP1 TF TFRC TNC TTR VCP VWF
